Paper: PMC11485240
Source: Rummagene, which extracts columns of genes from supplementary tables. Genes are given as human symbols even where the study used another organism, and not in the table's order.

Column: 41586_2024_7962_MOESM5_ESM.xlsx-Full_list_of_metabolism_pathway-Gene_list
Genes (47): AASS ACAA2 ACACA ACAT2 ACSS1 AGPS BCAT2 CAD CDO1 CHIA CS CTH CYP11A1 CYP46A1 DGLUCY ELOVL6 FDFT1 GADL1 GALM GATM GGT7 GLUD2 GLYCTK GOT1 GPD1L GPI GUSB HAL HK3 HMGCS1 MDH1 MGAM MPI MT-ND1 MTR NUDT9 OTC PAH PAPSS2 PCYT2 PIK3C3 PLA2G10 SDS SHMT2 SPTLC1 TDO2 UGDH

Column: 41586_2024_7962_MOESM5_ESM.xlsx-Full_list_of_metabolism_pathway-Unnamed_3
Genes (46): ACACB ACAT1 ACLY ACSS2 ADPRM ALDH2 ALDH7A1 ASS1 BCAT1 CBS CHIT1 CTH CYP17A1 CYP39A1 DDC DHODH G6PD GAD1 GALK1 GAMT GGT6 GLS2 GLUD1 GOT2 GPD1 HADHB HK1 HMGCS2 HSD17B12 IDO1 KL MDH2 MGAM2 MT-ND2 MTM1 PAPSS1 PLA2G2D PLPP1 PMM2 SDSL SELENOI SHMT1 SPTLC2 SQLE UGT2A1 UROC1

Column: 41586_2024_7962_MOESM5_ESM.xlsx-Full_list_of_metabolism_pathway-Unnamed_4
Genes (46): AADAT ACAA1 ACO2 ACSS3 AGXT ALDH3A2 AMDHD1 AOC3 ASL BCAT2 BPNT1 CEPT1 CKM CS GAA GAD2 GALT GGT1 GLS GLUL GPD2 HACD2 HADH HEXA HK2 HMGCL HSD3B7 IDO2 IL4I1 LSS MCAT MT-ND3 MTMR1 NUDT5 PDHA2 PGLS PLA2G2E PLPP3 PMM1 SCLY SPTLC3 STS TAT UGT2A1 UGT2A3 UMPS

Column: 41586_2024_7962_MOESM5_ESM.xlsx-Full_list_of_metabolism_pathway-Unnamed_5
Genes (48): ACAA2 ACO1 ACO2 AFMID ALDH1B1 AOC2 ARG2 BCAT1 BCKDHA BHMT BPNT2 CH25H CKMT1A CMPK1 CNDP1 CPS1 CSAD CYP51A1 DDO FASN FTCD GALE GANC GGT5 GLUD2 GMPPB GPAM GRHPR H6PD HACD1 HADHA HEXB HKDC1 HMGCLL1 IL4I1 KDSR KYAT3 MT-ND4 MTMR2 OGDHL PCYT1B PDHA1 PGM1 PLA2G3 PLPP2 SULT2B1 UGT2A3 UGT2B17

Column: 41586_2024_7962_MOESM5_ESM.xlsx-Full_list_of_metabolism_pathway-Unnamed_6
Genes (49): ACO1 ALDH7A1 ARG1 ASNS BCKDHB BHMT2 CA13 CARNS1 CERS2 CKMT2 CMPK2 CYP21A2 CYP7B1 ECHS1 EHHADH GADL1 GCK GGCT GLUD1 GLYCTK GMPPA GPAT2 HACD4 HADHB HDC HPD IDH1 KMO KYAT1 MAOB MT-ND4L MTMR3 NAGK OGDH OXCT1 OXSM PAH PCYT1A PDHB PGD PGM2 PLA2G2F SELENOI SI SUOX TM7SF2 UGP2 UGT2B11 UGT2B17

Column: 41586_2024_7962_MOESM5_ESM.xlsx-Full_list_of_metabolism_pathway-Unnamed_7
Genes (46): ACAT2 ADO ALDH9A1 AOC1 CA1 CERS3 CHAC1 CHPT1 CKB CNDP2 CYP7A1 DBT DLAT DLST ECHS1 GMDS GPAT4 GPI HACD3 HADH HGD HSD3B1 IDH2 KYNU MAOA MECR MSMO1 MT-ND5 MTMR4 MTR NIT2 NME6 NOS1 OLAH OXCT2 PGAM1 PGM1 PGM3 PLA2G12A PRPS1L1 RPE SQOR TXNRD1 UGP2 UGT2B11 UGT2B28

Column: 41586_2024_7962_MOESM5_ESM.xlsx-Full_list_of_metabolism_pathway-Unnamed_8
Genes (45): ABAT ACADS ACAT1 ACAT2 ACSL6 AKR1B1 ALDH2 ALDH3B1 CA6 CEPT1 CERS6 CHAC2 CKMT1B CYP27A1 DLD ENPP1 ETHE1 GCDH GFUS GGT7 GPAT3 GPT2 GSTZ1 HAAO HADHA HSD3B2 IDH3B MAT2B MT-ND6 MTMR8 NME7 NOS2 NSDHL PFKM PGAM2 PGM2 PLA2G12B PPT1 PRPS2 RPEL1 TECR TXNRD3 UAP1 UGT1A6 UGT2B28

Column: 41586_2024_7962_MOESM5_ESM.xlsx-Full_list_of_metabolism_pathway-Unnamed_9
Genes (47): ACADM ACADS ACAT1 ACMSD ACSL4 ACSM1 AGPAT1 AKR1B10 ALDH3A2 ALDH3B2 AZIN2 CA7 CERS1 CYP8B1 EHHADH ENPP3 FAH FPGT GGT6 GPT HADHA HK3 HSD17B7 IDH3G MAT1A MCEE MPST MTMR6 NDUFS1 NME2 NOS3 OPLAH PECR PFKP PGAM4 PKM PLA2G10 PLA2G1B PPT2 PRPS1 SRD5A1 SRM TKT TXNRD2 UAP1L1 UGT1A4 UGT1A6

Column: 41586_2024_7962_MOESM5_ESM.xlsx-Full_list_of_metabolism_pathway-Unnamed_10
Genes (47): ABHD17A ACADM ACSL1 ACSM2A AGMAT AGPAT2 AGXT AKR1A1 AKR1D1 ALDH1A3 ALDH1B1 BDH1 BPGM CA12 CERS4 EBP ECHS1 EHHADH FCSK GBA3 GCLC GGT1 GLS2 GNE HADHA HK1 IDH3A INMT MAT2A MTMR7 NDUFS2 NME4 OGDHL PCCA PFKL PKLR PLA2G2D PLA2G5 PPAT SCD SMS SRD5A2 TKTL2 TST TYR UGT1A1 UGT1A4

Column: 41586_2024_7962_MOESM5_ESM.xlsx-Full_list_of_metabolism_pathway-Unnamed_11
Genes (46): ABHD17B ACACA ACOX3 ACSL5 ACSM4 AGPAT5 AGXT2 AKR1C4 ALDH3A1 ALDH7A1 AMD1 BDH2 CA5B CERS5 DHCR24 ECHS1 EHHADH ENOSF1 FBP1 GART GCLM GGT5 GLS GYS2 HK2 IVD MTMR14 NDUFS3 NME1 ODC1 OGDH OGDHL PAPSS2 PCCB PHGDH PLA2G2A PLA2G2E RENBP SCD5 SMOX SRD5A3 TH TKFC TKTL1 UGT1A1 UGT1A3

Column: 41586_2024_7962_MOESM5_ESM.xlsx-Full_list_of_metabolism_pathway-Unnamed_12
Genes (44): ABHD17C ACACB ACADSB ACOX1 ACSL3 ACSM5 AKR1C2 ALDH9A1 AOC3 ASAH1 ASS1 BAAT CA14 DCT ECHS1 FADS2 FBP2 GCDH GK2 GLUL GOT1 GSS GYS1 HADH HK3 HKDC1 LCLAT1 MMUT NANS NDUFS4 NME3 OGDH PAPSS1 PFAS PI4KA PLA2G2C PLA2G3 PSAT1 SC5D SLC27A5 SRM TALDO1 UGT1A3 UGT2B10

Column: 41586_2024_7962_MOESM5_ESM.xlsx-Full_list_of_metabolism_pathway-Unnamed_13
Genes (43): ACAD8 ACADS ACAT2 ACSBG1 ACSM3 ACYP2 AKR1C3 ALDOC AMACR AOC2 ASAH2 ASL ASPA CA9 DHCR7 DLST ELOVL1 ELOVL5 GCK GK GLUD2 GOT2 GYG1 HADHA HAO2 HIBCH HK1 LAP3 MBOAT1 NANP NDUFS5 NME1-NME2 PAICS PI4KB PLA2G2F PLA2G4E PSPH RPIA SEPHS2 SMS TYRP1 UGT1A9 UGT2B10

Column: 41586_2024_7962_MOESM5_ESM.xlsx-Full_list_of_metabolism_pathway-Unnamed_14
Genes (44): ACACA ACADM ACAT1 ACER2 ACOX2 ACSBG2 ACSM2B ACYP1 ADSL ADSS1 AK9 ALDH2 ALDOA AMD1 ANPEP CA3 CYP11B1 DDC DERA DLD EHHADH ELOVL2 FADS1 G6PC1 GCAT GLUD1 GPAM GYG2 HADHA HAO1 HK2 HNMT LIPA MBOAT2 MTAP NDUFS6 NPL PI4K2A PLA2G12A PLA2G4A SEPHS1 TAT UGT1A9 UGT2B7

Column: 41586_2024_7962_MOESM5_ESM.xlsx-Full_list_of_metabolism_pathway-Unnamed_15
Genes (43): ACACB ACADL ACER1 ACSM6 ADSS2 AGPAT3 ALAS1 ALDH2 ALDH3A2 ALDOB AOC1 ATIC CA5A CAT CEL CMAS CPS1 CYP11B2 DBH ECHS1 EHHADH ELOVL2 ELOVL3 G6PC2 GBE1 GPAT2 GSTA5 HKDC1 HSD17B4 HYKK IL4I1 JMJD7-PLA2G4B MAOB MRI1 NDUFS7 PI4K2B PLA2G12B PNPT1 PSTK RBKS SUCLG1 UGT1A10 UGT2B7

Column: 41586_2024_7962_MOESM5_ESM.xlsx-Full_list_of_metabolism_pathway-Unnamed_16
Genes (43): ACADSB ACER3 ACOX3 ADSL AGPAT4 AKR1D1 ALAS2 ALDH1B1 ALDH3A2 APIP APRT CA8 CYB5R1 ECHS1 ELOVL4 ENTPD3 G6PC3 GOT1 GPAT4 GRHPR GSTA2 HADH HPD L2HGDH MAOA MLYCD NDUFS8 PFKM PGM1 PHYKPL PLA2G1B PLA2G4B PNMT PYGL SACM1L SCP2 SEPSECS SMOX SOAT2 SUCLG2 TPI1 UGT1A10 UGT1A8

Column: 41586_2024_7962_MOESM5_ESM.xlsx-Full_list_of_metabolism_pathway-Unnamed_17
Genes (42): ABAT ACADVL ACAT2 ACOT8 ACOX1 AKR1C4 ALDH1B1 ALDH2 ALDH3B1 ALDH7A1 ASPNAT CA2 COMT CYB5R3 DEGS1 ELOVL5 ENOPH1 ENTPD8 GAD1 GAPDH GLB1 GNPAT GOT2 GPAT3 GSTA4 HADH INPP5F MAOB MIF NDUFV1 NT5C2 PFKP PGM2 PGP PIPOX PLA2G4C PLA2G5 PYGM SOAT1 SUCLA2 UGT1A5 UGT1A8

Column: 41586_2024_7962_MOESM5_ESM.xlsx-Full_list_of_metabolism_pathway-Unnamed_18
Genes (43): ACAT1 ADI1 ADPRM AGPAT1 AGXT ALDH3A2 ALDH3B2 ALDH7A1 ALDH9A1 ASH1L BAAT CA4 CYB5R2 CYP2R1 DEGS2 ELOVL6 ENTPD1 GAD2 GAPDHS GCDH GLYAT GPT2 GSTO2 HADHA HSD11B1 HSD17B10 LCT LRTOMT MAOA MARS2 NDUFV2 NT5C1A PCCA PFKL PIP5K1C PLA2G2A PLA2G4D PRPS1L1 PYGB RIMKLB SDHA UGT1A5 UGT2B15

Column: 41586_2024_7962_MOESM5_ESM.xlsx-Full_list_of_metabolism_pathway-Unnamed_19
Genes (38): ABAT ACAA1 ACSL6 AGL AGPAT2 ALDH1A3 ALDH1B1 ALDH3B1 ALDH9A1 AOC3 CANT1 CYB5R5 CYP27B1 DOT1L ELOVL7 FBP1 GLUL GPT GSTM4 HSD11B2 KYAT3 LALBA MAOB NDUFV3 NT5C1B PCCB PGK2 PIP5K1A PLA2G2C PLA2G4F PLPP1 PRPS2 RIMKLA SDHB SGMS1 TAT UGT1A7 UGT2B15

Column: 41586_2024_7962_MOESM5_ESM.xlsx-Full_list_of_metabolism_pathway-Unnamed_20
Genes (39): ACAA2 ACOT12 ACOT4 ACSL4 AGPAT5 AKR1C1 ALDH3A1 ALDH3B2 ALDH5A1 ALDH7A1 AMY1C AOC2 B4GALT1 CYB5R4 CYP24A1 ECHDC1 EHMT2 ENTPD4 FBP2 FOLH1 GSTT2 HSD17B12 IL4I1 KYAT1 MAOA NAGS NDUFA1 NT5C PGK1 PIP5K1B PLA2G4E PLA2G6 PLPP3 PRPS1 SDHC SGMS2 SHMT2 UGT1A7 UGT2B4

Column: 41586_2024_7962_MOESM5_ESM.xlsx-Full_list_of_metabolism_pathway-Unnamed_21
Genes (38): AADAT ACOT2 ACSL1 ACY1 ALDH1A3 ALDH9A1 AMY2A AOC3 ASPA B4GALT2 CARNS1 CYP7B1 DNMT1 EHMT1 ENTPD5 GLDC GSTT1 HACD2 HADHB HK3 HMGCS1 LCLAT1 LDHAL6A MCEE NDUFA2 NT5M PFKFB1 PGAM1 PIP5KL1 PLA2G4A PLB1 PLPP2 RGN SDHD SHMT1 SMPD1 UGT2A2 UGT2B4

Column: 41586_2024_7962_MOESM5_ESM.xlsx-Full_list_of_metabolism_pathway-Unnamed_22
Genes (38): ABHD14A-ACY1 ACOT1 ACSL5 ALDH3A1 AMT AMY1A AOC2 CARNMT1 CNDP1 DNMT3A ENTPD6 FH GAD1 GLA GLDC GSTM3 HACD1 HK1 HMGCS2 IDNK JMJD7-PLA2G4B KMT2A LDHAL6B LPIN1 MBOAT1 MIOX MMUT NDUFA3 NT5C3A OCRL PCCA PFKFB2 PGAM2 PLAAT3 SMPD2 SULT1E1 TPH2 UGT2A2

Column: 41586_2024_7962_MOESM5_ESM.xlsx-Full_list_of_metabolism_pathway-Unnamed_23
Genes (38): ACOT7 ACSL3 AKR1B1 ALDH3B1 ALOX15 AMT AMY2B CNDP2 COXFA4 CTPS1 DLD DNMT3B DPYD FADS2 GAD2 GLYCTK HACD4 HK2 HMGCL HSD17B1 INPP5B KMT2D LDHA LPIN3 MBOAT2 MDH1 MGST1 NT5C3B PCCB PFKFB3 PGAM4 PLA2G4B PTGS1 RGN SMPD3 SUCLG1 TPH1 UGDH

Column: 41586_2024_7962_MOESM5_ESM.xlsx-Full_list_of_metabolism_pathway-Unnamed_24
Genes (39): ABAT ACOX3 ACSBG1 AGPAT3 AHCYL2 AKR1B10 ALDH2 ALDH3B2 ALDOC AMY1B BAAT CARNS1 CNDP1 COXFA4L2 CTPS2 CYP1A2 DDC DLD DPYS ENO3 GCSH HACD3 HKDC1 HMGCLL1 HSD17B2 INPP5E KMT2C LDHB LPIN2 MCEE MDH2 MGST3 NT5C1B-RDH14 PFKFB4 PLA2G4C PTGS2 SMPD4 SUCLG2 UGP2

Column: 41586_2024_7962_MOESM5_ESM.xlsx-Full_list_of_metabolism_pathway-Unnamed_25
Genes (37): ACOX1 ACSBG2 AGPAT4 AHCYL1 AKR1A1 ALDH1A3 ALDH3A2 ALDH5A1 ALDOA AMDHD2 CYP2C8 DAO ENO2 ENPP7 GCSH GSTP1 HSD17B6 KMT2B LDHC MAOB MMUT NDUFA5 NT5E OXCT1 PC PFKM PLA2G4D PLPP5 POLR1A PTGES SAT2 SUCLA2 SYNJ1 TECR TIGAR TREH UPB1

Column: 41586_2024_7962_MOESM5_ESM.xlsx-Full_list_of_metabolism_pathway-Unnamed_26
Genes (36): ACAA1 ACOT4 AGXT2 AHCY ALDH1B1 ALDH3A1 ALDH6A1 ALDOB CERK CPT1A CRYL1 CYP2C9 ENO1 GLUD2 GNPNAT1 GSTM1 HIBCH HSD17B7 HYI KHK KMT2E LDHD MAOA NDUFA6 OXCT2 PCK1 PFKP PGM1 PLA2G4F PLPP1 PLPP4 PNP POLR1B PTGES2 SAT1 SYNJ2

Column: 41586_2024_7962_MOESM5_ESM.xlsx-Full_list_of_metabolism_pathway-Unnamed_27
Genes (36): AACS ACOT2 ADH1A ALDH2 ALDH7A1 BCAT2 CPT1B CYP2C19 DGKZ ENO4 FBP1 GATM GLO1 GLUD1 GLYCTK GNPDA1 GSTM5 HADHA HIBADH HPRT1 HSD17B8 LDHAL6A MAOB NDUFA7 NSD1 PCK2 PFKL PGM2 PIK3CA PLA2G6 PLPP1 PLPP3 POLR1H PTGES3 RPE SORD

Column: 41586_2024_7962_MOESM5_ESM.xlsx-Full_list_of_metabolism_pathway-Unnamed_28
Genes (36): ACOT1 ADH1B AKR1B1 ALDH3A2 ALDH4A1 ALDH6A1 ALDH9A1 BCAT1 BDH1 CBR1 CPT1C CYP2J2 DGKD EHHADH FBP2 GAMT GNPDA2 HAGH HK3 HOGA1 HSD17B12 IMPDH1 LDHAL6B MAOA MGAM MGST2 NDUFA8 NSD2 PDHA2 PIK3CD PKM PLB1 PLPP2 PLPP3 POLR1F RPEL1

Column: 41586_2024_7962_MOESM5_ESM.xlsx-Full_list_of_metabolism_pathway-Unnamed_29
Genes (35): ACOT7 ADH1C AFMID AGXT2 AKR1B10 ALDH1B1 ALDH2 BDH2 CBR3 CHDH CPT2 CYP1A1 CYP2E1 DGKI ECHS1 GFPT2 GLUL GRHPR GSTA1 HK1 IMPDH2 LDHA LPIN1 MGAM2 NDUFA9 NOS1 NSD3 PDHA1 PFKM PIK3CB PKLR PLAAT3 PLPP2 POLR1E XYLB

Column: 41586_2024_7962_MOESM5_ESM.xlsx-Full_list_of_metabolism_pathway-Unnamed_30
Genes (32): ACADM ADH7 AKR1B1 ALDH3A2 ALDH7A1 ALDOC CAD CYP1A2 CYP3A4 DGKA ECI1 GAA GCLC GFPT1 GSTM2 HK2 LDHB LPCAT4 LPIN3 ME2 NDUFA10 NME6 NOS2 PDHA2 PDHB PFKP PIK3CG POLR2A PRXL2B SETD1B SGPP1 THEM4

Column: 41586_2024_7962_MOESM5_ESM.xlsx-Full_list_of_metabolism_pathway-Unnamed_31
Genes (32): ADH4 AKR1B10 ALDH1B1 ALDH9A1 ALDOA BHMT CYP3A5 DGKE DLAT ECI2 ENPP6 GANC GCLM GLS2 GSTA3 HKDC1 LDHC LPIN2 ME3 MLYCD NDUFAB1 NME7 NOS3 PDHA1 PFKL POLR2B PTEN SETD1A SGPP2 TBXAS1 THEM5 UXS1

Column: 41586_2024_7962_MOESM5_ESM.xlsx-Full_list_of_metabolism_pathway-Unnamed_32
Genes (28): ACAT2 ADH5 ALDH6A1 ALDH7A1 ALDOB AOX1 ARG2 CYP3A7 CYP4A11 DCXR DGKB DMGDH ENPP2 GCK GLS GSS GSTO1 INPP5D ME1 NDUFA11 NME2 PDHB PLPP5 POLR2C PTGDS SETD2 SI SPHK1

Column: 41586_2024_7962_MOESM5_ESM.xlsx-Full_list_of_metabolism_pathway-Unnamed_33
Genes (27): ACAT1 ADH6 ALDH9A1 ARG1 ASMT CDO1 CPS1 CYP3A7-CYP3A51P CYP4A22 DGKH DLAT G6PC1 GDPD3 GPI GSTT2B HPGDS INPPL1 NDUFA12 NME4 PC PIPOX PLPP4 POLR2D SETD3 SORD SPHK2 TPI1

Column: 41586_2024_7962_MOESM5_ESM.xlsx-Full_list_of_metabolism_pathway-Unnamed_34
Genes (26): AANAT ADH1A AKR1C3 AOX1 CYP2E1 DGKG DGKZ DHDH DLD G6PC2 GDPD1 GFPT2 GOT1 GSTK1 MDH1 NDUFA13 NME1 OAT PGM1 PIK3C2G POLR2E SARDH SETD7 SGPL1 TKFC TPO

Column: 41586_2024_7962_MOESM5_ESM.xlsx-Full_list_of_metabolism_pathway-Unnamed_35
Genes (25): ACSF3 ADH1B AOX1 CRPPA CYP1A1 CYP3A4 DGKD DGKQ G6PC3 GFPT1 GNMT GOT2 HPGDS KMT5A LDHAL6A MDH2 NDUFB1 NME3 PGM2 PIK3C2A POLR2F PTGIS PYCR3 TMEM86B UGCG

Column: 41586_2024_7962_MOESM5_ESM.xlsx-Full_list_of_metabolism_pathway-Unnamed_36
Genes (24): ABAT ADH1C ALOX5 CBS CYP1A2 CYP1B1 DGKI DGKK FAHD1 FH GBA1 LDHAL6B MPST NAT8 NDUFB2 NME1-NME2 PGM2L1 PIK3C2B PLD1 POLR2G PPAT PYCR2 SETDB1 UGP2

Column: 41586_2024_7962_MOESM5_ESM.xlsx-Full_list_of_metabolism_pathway-Unnamed_37
Genes (21): ADH7 AGXT2 AK9 CHPT1 CYP19A1 CYP1B1 DGKA GBA2 GPI INPP4A LDHA LTA4H MIF NDUFB3 PCK1 PLD2 POLR2H PYCR1 SETDB2 TST UGDH

Column: 41586_2024_7962_MOESM5_ESM.xlsx-Full_list_of_metabolism_pathway-Unnamed_38
Genes (21): ADH4 B4GALT6 CEPT1 CTH CYP4F2 CYP7A1 DGKE ENTPD3 GALK1 GSR INMT INPP4B LDHAL6A LDHB MCCC1 NDUFB4 PCK2 PLD3 POLR2I PRODH SETMAR

Column: 41586_2024_7962_MOESM5_ESM.xlsx-Full_list_of_metabolism_pathway-Unnamed_39
Genes (20): ACAT2 ADH5 CYP4F3 DGKB ENTPD8 GALT GLB1 IDH1 IL4I1 LDHAL6B LDHC MCCC2 NDUFB5 PIKFYVE PLD1 PLD4 POLR2L SDS SUV39H1 UGT2A1

Column: 41586_2024_7962_MOESM5_ESM.xlsx-Full_list_of_metabolism_pathway-Unnamed_40
Genes (20): ACAT1 ADH1A ADH6 ALDH4A1 AOC1 AUH DGKH ENTPD1 GALE IDH2 LDHA LTC4S NDUFB6 PIP4K2C PLD2 POLR2J SDSL SUV39H2 UGT2A3 UGT8

Column: 41586_2024_7962_MOESM5_ESM.xlsx-Full_list_of_metabolism_pathway-Unnamed_41
Genes (20): ADH1B ALDH18A1 ALDH2 CANT1 CAT DGKG GAL3ST1 GALC GGT1 HMGCL KMT5C LDHB NDUFB7 PGD PIP4K2A PLD3 PMM2 POLR2J3 SRR UGT2B17

Column: 41586_2024_7962_MOESM5_ESM.xlsx-Full_list_of_metabolism_pathway-Unnamed_42
Genes (18): ADH1C ALDH3A2 DGKQ ENTPD4 G6PD GAL3ST1 GGT5 HMGCLL1 KMT5B LAP3 LDHC LPCAT2 NDUFB8 PIP4K2B PLD4 PMM1 POLR2J2 UGT2B11

Column: 41586_2024_7962_MOESM5_ESM.xlsx-Full_list_of_metabolism_pathway-Unnamed_43
Genes (18): ADH7 ALDH1B1 ARSA DGKK ENTPD5 EZH1 GMPPB GPX6 LCAT LPCAT1 MDH1 NDUFB9 OXCT1 P4HA2 PLCB1 POLR2K TXNDC12 UGT2B28

Column: 41586_2024_7962_MOESM5_ESM.xlsx-Full_list_of_metabolism_pathway-Unnamed_44
Genes (18): ADH4 ALDH7A1 DGAT1 ENTPD6 EZH2 GMPPA GPX6 GPX7 MDH2 NDUFB10 NEU1 OXCT2 P4HA3 PAFAH1B1 PLA2G10 PLCB2 POLR3A UGT1A6

Column: 41586_2024_7962_MOESM5_ESM.xlsx-Full_list_of_metabolism_pathway-Unnamed_45
Genes (18): AACS ADH5 ALDH9A1 DGAT2 GMDS GPX2 GPX7 NDUFB11 NEU3 NUDT16 P4HA1 PAFAH1B2 PLA2G2D PLCB3 POLR3B PRDM2 SDS UGT1A4

Column: 41586_2024_7962_MOESM5_ESM.xlsx-Full_list_of_metabolism_pathway-Unnamed_46
Genes (17): ACAT2 ADH6 GPX2 GPX3 ITPA MOGAT3 MPI NDUFC1 NEU4 PAFAH1B3 PLA2G2E PLCB4 POLR3C PRDM6 PRODH2 SDSL UGT1A1

Column: 41586_2024_7962_MOESM5_ESM.xlsx-Full_list_of_metabolism_pathway-Unnamed_47
Genes (16): ACAT1 AKR1A1 CEL FCSK GOT1 GPX1 GPX3 NDUFC2 NEU2 PLA2G3 PLA2G7 PLCD1 POLR3D PRDM9 UGT1A3 XDH

Column: 41586_2024_7962_MOESM5_ESM.xlsx-Full_list_of_metabolism_pathway-Unnamed_48
Genes (16): ALDH2 FPGT GLA GOT2 GPX1 GPX5 HMGCS1 NDUFC2-KCTD14 NUDT2 PAFAH2 PLA2G2F PLCD3 PNPLA2 POLR3E PRDM7 UGT2B10

Column: 41586_2024_7962_MOESM5_ESM.xlsx-Full_list_of_metabolism_pathway-Unnamed_49
Genes (14): ALDH3A2 CAMKMT GFUS GMPS GPX5 GPX8 HMGCS2 HOGA1 PLA2G12A PLCD4 PNPLA3 POLR1C SDHA UGT1A9

Column: 41586_2024_7962_MOESM5_ESM.xlsx-Full_list_of_metabolism_pathway-Unnamed_50
Genes (12): ALDH1B1 CYP2E1 DAO GMPR GPX8 PLA2G12B PLCE1 PNLIP POLR3K SDHB TMLHE UGT2B7

Column: 41586_2024_7962_MOESM5_ESM.xlsx-Full_list_of_metabolism_pathway-Unnamed_51
Genes (12): ALDH2 ALDH7A1 CYP2J2 GMPR2 GPX4 L3HYPDH PLA2G1B PLCG1 PNLIPRP1 POLR1D SDHC UGT1A10

Column: 41586_2024_7962_MOESM5_ESM.xlsx-Full_list_of_metabolism_pathway-Unnamed_52
Genes (11): ALDH3A2 ALDH9A1 CYP2U1 GDA ODC1 PLA2G5 PLCG2 PNLIPRP2 POLR3H SDHD UGT1A8

Column: 41586_2024_7962_MOESM5_ESM.xlsx-Full_list_of_metabolism_pathway-Unnamed_53
Genes (11): ALDH1B1 ALDH3B1 CYP4A11 GUK1 PLA2G2A PLCZ1 PNLIPRP3 POLR3GL SRM UGT1A5 UQCRFS1

Column: 41586_2024_7962_MOESM5_ESM.xlsx-Full_list_of_metabolism_pathway-Unnamed_54
Genes (11): ALDH3B2 ALDH9A1 CYP2C19 LIPC MT-CYB PKM PLA2G2C PLCH1 POLR3G SMS UGT2B15

Column: 41586_2024_7962_MOESM5_ESM.xlsx-Full_list_of_metabolism_pathway-Unnamed_55
Genes (11): ALDH1A3 BBOX1 CYC1 CYP4F8 LIPF PKLR PLA2G4E PLCH2 POLR3F RRM1 UGT1A7

Column: 41586_2024_7962_MOESM5_ESM.xlsx-Full_list_of_metabolism_pathway-Unnamed_56
Genes (11): ALDH3A1 ALOX12 IMPA2 LIPG PLA2G4A PLOD1 POLA1 RRM1 RRM2B UGT2B4 UQCRC1

Column: 41586_2024_7962_MOESM5_ESM.xlsx-Full_list_of_metabolism_pathway-Unnamed_57
Genes (11): ACSS1 ALOX12B IMPA1 JMJD7-PLA2G4B LPL PLOD2 POLA2 RRM2 RRM2B UGT2A2 UQCRC2

Column: 41586_2024_7962_MOESM5_ESM.xlsx-Full_list_of_metabolism_pathway-Unnamed_58
Genes (10): ACSS2 AGK ALOX15B BPNT2 COMT PLA2G4B PLOD3 PRIM1 RRM2 UQCRH

Column: 41586_2024_7962_MOESM5_ESM.xlsx-Full_list_of_metabolism_pathway-Unnamed_59
Genes (10): CDIPT COLGALT1 CYP2B6 DGUOK GALM LRTOMT MGLL PLA2G4C PRIM2 UQCRHL

Column: 41586_2024_7962_MOESM5_ESM.xlsx-Full_list_of_metabolism_pathway-Unnamed_60
Genes (10): COLGALT2 CYP2C8 HSD17B3 ISYNA1 MOGAT1 PGM1 PLA2G4D POLD1 POLR1A UQCRB

Column: 41586_2024_7962_MOESM5_ESM.xlsx-Full_list_of_metabolism_pathway-Unnamed_61
Genes (8): CYP2C9 INPP1 MOGAT2 PGM2 PLA2G4F POLD2 POLR1B UQCRQ

Column: 41586_2024_7962_MOESM5_ESM.xlsx-Full_list_of_metabolism_pathway-Unnamed_62
Genes (8): EPHX2 G6PC1 GLA INPP5K PLA2G6 POLD3 POLR1H UQCR10

Column: 41586_2024_7962_MOESM5_ESM.xlsx-Full_list_of_metabolism_pathway-Unnamed_63
Genes (7): ALOX15 G6PC2 INPP5J PLB1 POLD4 POLR1F UQCR11

Column: 41586_2024_7962_MOESM5_ESM.xlsx-Full_list_of_metabolism_pathway-Unnamed_64
Genes (6): COX10 G6PC3 INPP5A PLAAT3 POLE POLR1E

Column: 41586_2024_7962_MOESM5_ESM.xlsx-Full_list_of_metabolism_pathway-Unnamed_65
Genes (6): ADPGK LPCAT2 MINPP1 MT-CO3 POLE2 POLR2A

Column: 41586_2024_7962_MOESM5_ESM.xlsx-Full_list_of_metabolism_pathway-Unnamed_66
Genes (6): BPGM ITPKB LPCAT1 MT-CO1 POLE3 POLR2B

Column: 41586_2024_7962_MOESM5_ESM.xlsx-Full_list_of_metabolism_pathway-Unnamed_67
Genes (6): ITPKA LPCAT4 MINPP1 MT-CO2 POLE4 POLR2C

Column: 41586_2024_7962_MOESM5_ESM.xlsx-Full_list_of_metabolism_pathway-Unnamed_68
Genes (6): COX4I2 ITPKC LPCAT3 PCK1 POLR2D UCK1

Column: 41586_2024_7962_MOESM5_ESM.xlsx-Full_list_of_metabolism_pathway-Unnamed_69
Genes (6): COX4I1 ITPK1 LYPLA1 PCK2 POLR2E UCK2

Column: 41586_2024_7962_MOESM5_ESM.xlsx-Full_list_of_metabolism_pathway-Unnamed_70
Genes (5): COX5A IPMK PLA2G15 POLR2F UCKL1

Column: 41586_2024_7962_MOESM5_ESM.xlsx-Full_list_of_metabolism_pathway-Unnamed_71
Genes (5): COX5B IPPK LYPLA2 NT5C2 POLR2G

Column: 41586_2024_7962_MOESM5_ESM.xlsx-Full_list_of_metabolism_pathway-Unnamed_72
Genes (5): COX6A1 MIOX NT5C1A PNPLA6 POLR2H

Column: 41586_2024_7962_MOESM5_ESM.xlsx-Full_list_of_metabolism_pathway-Unnamed_73
Genes (5): ALDH6A1 COX6A2 NT5C1B PNPLA7 POLR2I

Column: 41586_2024_7962_MOESM5_ESM.xlsx-Full_list_of_metabolism_pathway-Unnamed_74
Genes (5): COX6B1 GPCPD1 NT5C POLR2L TPI1
